Paper: PMC12700268 (part 3 of 4)
Gene lists read by software from the paper's tables and supplementary files (Rummagene). Names were converted to human gene symbols, whatever the organism studied; row order is not kept.

Column: rccm.202501-0217OCS2.xlsx-Table_S7_Sheet_3-names
Genes (1381): ABCB10 ABCC1 ABCF2 ABHD14A ABHD17A ABHD6 ABL1 ABR ACAA2 ACAD11 ACBD3 ACSL4 ADAMDEC1 ADARB1 ADCK2 ADD1 ADK ADNP ADNP2 AEBP2 AFDN AFF3 AFG2A AGFG1 AGO4 AGPAT3 AHCYL2 AKAP13 AKNAD1 AKT1 AKT3 ALCAM ALMS1 ALYREF AMBRA1 AMZ1 ANGPTL1 ANKHD1 ANKIB1 ANKMY1 ANKRD11 ANKRD13A ANKRD16 ANKRD17 ANKRD28 ANKRD33B ANKRD40 ANKRD44 ANKS1A ANKS6 ANKUB1 AOAH APOO APPL2 ARAP2 ARB2A ARF6 ARFGEF1 ARHGAP15 ARHGAP19 ARHGAP24 ARHGAP25 ARHGAP26 ARHGAP32 ARHGAP35 ARHGAP42 ARHGEF18 ARHGEF5 ARID1B ARIH1 ARL15 ARL2 ARL4D ARL8A ARMC9 ARMH4 ARPC1A ARPC1B ARPC4 ARRDC3 ARSB ASAP1 ASCC3 ASPHD2 ASXL1 ATG7 ATMIN ATP11B ATP11C ATP5PO ATP8A1 ATP8B1 ATP8B2 ATP9B ATPAF1 ATR ATRN ATXN1 ATXN7 AUH AUTS2 AVEN AXIN1 B3GALT6 B3GLCT B4GALT5 BABAM2 BACC1 BACH2 BAHD1 BAIAP2L1 BANK1 BBS9 BCAS3 BCL11B BCL2 BCL3 BCL7C BCL9L BCR BEND4 BEST1 BFSP2 BHLHE41 BICRAL BIRC6 BLK BMI1 BMP2K BMPR2 BOD1 BOLA2 BPNT2 BPTF BRAF BRD10 BRD7 BRI3 BTBD6 BTBD7 BTG1 BTRC C11orf65 C11orf68 C11orf71 C14orf39 C17orf100 C17orf67 C1orf122 C1orf50 C2orf81 C7orf25 C8orf82 CAB39 CAMK1D CAMK2D CAMKMT CAMSAP1 CAPN3 CAPNS1 CAPS2 CARD11 CARD9 CARM1 CARMIL1 CASD1 CASK CASTOR2 CBFA2T2 CBLB CBX4 CCDC102A CCDC146 CCDC39 CCDC6 CCDC61 CCDC71L CCDC85C CCDC88C CCDC9 CCDC91 CCDC92 CCND3 CCNG2 CCNH CCNQ CCNY CCNYL1 CCSER1 CD200R1 CD302 CD81 CD96 CDC34 CDC42BPB CDC42SE2 CDIPT CDK14 CDK19 CDK2AP1 CDKAL1 CDR2 CDV3 CDYL CEBPB CELF2 CEMIP2 CENPB CENPP CEP120 CEP128 CERS6 CHKA CHKB CHMP4A CHPT1 CHST11 CHST14 CHSY1 CIDEB CIZ1 CKLF CLIP2 CLIP4 CLK2 CLPTM1L CLYBL CMSS1 CMTM3 CNBD2 CNNM2 CNNM3 CNNM4 CNOT11 CNOT6 CNPY2 CNR1 COBLL1 COG5 COG8 COL19A1 COMMD10 COMMD3 COMMD7 COP1 COPRS CORO2B CPEB3 CPED1 CPQ CPT1A CRADD CRAMP1 CRIP1 CROCC CSAD CSGALNACT1 CSGALNACT2 CSNK1E CSNK1G2 CSNK2A2 CSNK2B CTBP1 CTDNEP1 CTDSP2 CTSD CTSZ CTU1 CUL3 CXCR4 CYBA CYP51A1 CYRIA DAB1 DAZAP1 DBP DDIT4 DDX19B DDX39B DEAF1 DENND1A DENND1B DENND4A DENND5A DENND5B DEXI DGAT1 DGKG DGKZ DHFR DIABLO DIAPH2 DISC1 DISP1 DLG1 DLG2 DMWD DNAAF10 DNAAF5 DNAH7 DNAH8 DNAJC13 DNAJC21 DNAJC5 DNLZ DNM2 DNM3 DNMBP DOCK10 DOCK2 DOCK9 DONSON DPY19L1 DPYD DRC8 DTX1 DTX4 DUS1L DUSP16 DUSP5 DUSP8 DYNLL2 DYRK1A E2F4 E2F5 EBF1 ECI1 EEF1G EEFSEC EEIG2 EFHD2 EGLN1 EHBP1 EHBP1L1 EID2 EIF3B EIF4A1 EIF4E3 EIF4G3 ELK4 ELL2 ELMO1 ELP4 EMG1 EMILIN2 EML5 ENDOG ENTR1 EPB41L4A EPC2 EPM2A ERC1 ERF ERMP1 ERN1 ERO1A ESR1 ESR2 ESRRA ESYT2 ETS1 ETV6 EXOC4 EXOC6B EXOC8 EXT1 EYS FAAH2 FAF1 FAM107B FAM117B FAM120A FAM120B FAM168A FAM168B FAM169A FAM193A FAM20B FAM3C FAM89B FAN1 FANCC FANCE FANCL FAR2 FBRSL1 FBXL14 FBXL15 FBXL17 FBXL6 FBXO10 FBXO11 FBXO2 FBXO33 FBXO46 FBXW4 FBXW7 FBXW8 FCHSD2 FCRL1 FCRL5 FDX2 FER FGD4 FHIT FILIP1L FIRRM FKBP11 FKBP5 FMNL1 FMNL2 FNBP1 FNDC3A FNDC3B FOCAD FOXK1 FOXK2 FOXN3 FOXO1 FOXO3 FOXP4 FPGT FRAT1 FRAT2 FUT8 FXN FXR2 FYN GAB1 GAB2 GABPB1 GALNT1 GALNT10 GALNTL6 GAREM1 GAS7 GBGT1 GCLC GDAP1 GDF11 GIPC1 GIT1 GLCCI1 GLRX5 GLS GLYATL1 GMDS GNA12 GNAI2 GNAS GNB1 GNLY GOLGA8A GPD2 GPHN GPR137B GPS2 GRK3 GRK6 GSK3A GSPT1 GSTM1 GTF2H4 GTPBP6 H1-10 H1-2 H1-3 H1-4 H1-5 H2AC13 H2BC5 HABP4 HDAC4 HDAC8 HDAC9 HDGF HDGFL2 HEBP2 HECA HECTD4 HEG1 HERC1 HFM1 HIC2 HIPK2 HIRA HIVEP1 HLA-A HLA-DQA1 HLA-DRB1 HLA-G HLCS HMGXB3 HNRNPAB HNRNPD HNRNPU HNRNPUL2 HOOK2 HS6ST1 ICE1 IER5 IFFO2 IFI30 IFITM1 IFITM2 IFNAR2 IFNLR1 IFT54 IGF1R IGF2R IL13RA1 IL2RG IL7R IMMP2L IMP3 IMPA2 INKA2 INO80B INPP4A INPP5A INSL6 INVS IPO4 IQGAP2 IRAK1 IRAK3 IRF2BP1 IRF9 ITFG1 ITGAX ITPKB ITPKC ITPR2 JADE3 JAM3 JAZF1 JMJD7 JMJD8 JUND KANSL1L KAT2B KCMF1 KCNH8 KCNIP2 KCNMB3 KCNQ1 KCNQ5 KCTD17 KCTD2 KDM1A KDM3B KDM4A KHDRBS1 KHDRBS2 KHNYN KIAA0825 KIAA1958 KIAA2013 KIF13A KIF21B KIF27 KIFC2 KLF11 KLF12 KLF13 KLF16 KLF2 KLHDC10 KLHL2 KLHL5 KLRK1 KMT2B KPNA4 L3MBTL4 LACTB LARGE1 LARP4B LCORL LDB1 LEMD2 LFNG LGALS1 LIME1 LMNB2 LMO2 LOC102724594 LONRF1 LPAR6 LPGAT1 LPP LRBA LRRC14 LRRC37A3 LRRC8A LRRC8C LSM14B LY75 LYL1 LYN MACC1 MALT1 MAML1 MAML2 MAN1A1 MAP2K1 MAP2K2 MAP2K4 MAP3K1 MAP3K10 MAP3K2 MAP3K3 MAP3K5 MAP4K3 MAP4K4 MAPK1 MAPK14 MAPK3 MAPK8 MAPK9 MAPKAP1 MAPKAPK2 MARCHF1 MARCHF2 MARCHF9 MARCKS MARK2 MARK4 MAST2 MAZ MBD2 MBD3 MBD5 MBNL1 MBTD1 MCM9 MCMBP MCU MDFIC MED12L MED13L MED26 MEF2A MEGF9 METRN METRNL METTL15 MEX3C MFHAS1 MFSD12 MFSD6 MGAT4B MGAT5 MIB1 MICALL1 MICU3 MKNK2 MLLT1 MMP24 MMP24OS MNS1 MOGS MORF4L2 MOSMO MOXD1 MPND MPRIP MRGBP MS4A6E MSANTD2 MSRB2 MTA1 MTAP MTCP1 MTFR1 MTHFD1L MTMR1 MTMR2 MTMR8 MTURN MXD4 MXI1 MYBL2 MYCBP MYO1D MYO5A MYO9B MZT2A MZT2B N4BP1 NACC1 NADK2 NAGLU NBAS NBEA NBEAL1 NBEAL2 NBPF26 NCAPD2 NCEH1 NCK2 NCOA2 NCOA6 NCOR2 NDST2 NDUFA11 NDUFA13 NDUFA7 NDUFAF6 NDUFB8 NDUFC2 NEB NEK7 NELFB NENF NETO1 NFIL3 NFKB1 NICN1 NIN NLK NME1 NME2 NOTCH2 NPHP3 NPIPB13 NPTN NR1D2 NR2C2 NR3C2 NRCAM NRF1 NRIP1 NRL NSF NSMCE2 NSMCE3 NSMF NT5C2 NUDT3 NUDT4 NUP153 OGFRL1 OOEP OPN3 ORAI1 OSBP OSBPL10 OSBPL11 OTUD1 OTUD4 OTUD5 OVOL2 OXNAD1 P2RX5 PABPN1 PACS1 PACS2 PALM2AKAP2 PAM PAM16 PAN3 PAQR3 PARL PARP4 PATZ1 PAWR PBRM1 PBX2 PBX3 PCCA PCNX1 PDCD7 PDE3A PDE3B PDE4D PDE5A PDE7A PDE8A PDS5A PDSS2 PDXP PDZD8 PEAK1 PEBP4 PELI2 PEX14 PEX6 PGAM5 PGAP6 PGP PGRMC2 PHACTR2 PHC1 PHC2 PHF10 PHF2 PHLPP1 PI4K2B PICALM PIGK PIK3CA PIK3R2 PIK3R5 PINK1 PINX1 PIP4K2A PITPNA PITPNC1 PKD2L2 PKN1 PLCL1 PLCL2 PLEKHA7 PLEKHG7 PLEKHM2 PLEKHO1 PLEKHO2 PLPP1 PLXNC1 PMF1 PNRC1 POLR2J3 POM121C POU2F1 PPAN PPFIA1 PPM1L PPP1R12B PPP1R13B PPP1R14B PPP1R16B PPP1R35 PPP1R3F PPP1R9A PPP2CB PPP2R2D PPP2R3B PPP2R5A PPP3CA PPP3CB PPP3R1 PPP6R1 PPP6R3 PRAG1 PRCD PRDM1 PRDM2 PREX1 PRH1 PRIM2 PRKACA PRKCB PRKCE PRKCH PRKD1 PRKN PRR5 PSD3 PSMA2 PTBP2 PTDSS2 PTEN PTK2 PTOV1 PTP4A2 PTPN12 PTPN18 PTPRA PTPRC PTPRCAP PTPRJ PTPRK PUM2 PURB PWWP2B PXDC1 PYHIN1 QKI QSOX2 R3HCC1L R3HDM2 RAB11FIP2 RAB11FIP3 RAB12 RAB21 RAB22A RAB40C RAB4B RABGAP1 RABGAP1L RABL3 RABL6 RAD23B RAD50 RAD51B RAI1 RALBP1 RALGAPA2 RALGDS RALGPS2 RANBP9 RAP1GAP2 RAP2A RAPGEF1 RAPGEF2 RAPGEF5 RAPGEF6 RASA1 RASA2 RASA4 RASGRP1 RASSF3 RB1 RBAK RBFOX2 RBM14 RBM15B RBM26 RBM27 RBM38 RCAN1 RCC1L RCOR1 RCSD1 REEP3 RERE RETREG1 RETREG2 REXO1 RFNG RFX3 RFX7 RGPD8 RGS7 RHBDD1 RHOB RHOQ RIC1 RMI2 RNASEK RNF111 RNF130 RNF169 RNF187 RNF19B RNF220 RNF38 RNPEPL1 RORA RRAS RRAS2 RRP36 RUFY1 RUNX1 RUNX2 RYK S100A11 S100A8 S1PR4 SAMD1 SAMD12 SAMD4A SAMD4B SAP30 SAP30L SARM1 SARNP SBF2 SBNO2 SCAPER SCFD1 SCFD2 SCLT1 SCMH1 SCN3A SCO2 SCX SDHAF2 SDK1 SEC22A SEL1L3 SELENOI SELENON SELENOO SELPLG SEMA4D SENP3 SEPHS1 SERPINB6 SESN1 SET SETBP1 SFMBT1 SFMBT2 SFPQ SGMS1 SGPP1 SH2B2 SH2B3 SH3D19 SH3GLB2 SHLD2 SHPK SIAH2 SIK3 SIL1 SIPA1 SIPA1L1 SIRT1 SKAP1 SLAIN1 SLC10A7 SLC12A2 SLC15A3 SLC15A4 SLC1A5 SLC20A2 SLC22A15 SLC25A20 SLC25A23 SLC25A24 SLC25A28 SLC25A29 SLC25A42 SLC26A3 SLC2A13 SLC2A4RG SLC30A1 SLC33A1 SLC35A1 SLC35D2 SLC35F1 SLC36A4 SLC39A11 SLC39A3 SLC52A2 SLC5A10 SLC60A2 SLC71A2 SLC9A7 SLC9A9 SLCO5A1 SLK SMAD4 SMAP2 SMARCA2 SMARCC1 SMARCD2 SMCHD1 SMURF1 SMYD3 SNED1 SNF8 SNTB1 SNTB2 SNTG2 SNX15 SNX25 SNX3 SNX9 SOCS1 SOS1 SOS2 SOX12 SOX5 SP100 SPAG6 SPATA1 SPECC1L SPIDR SPINDOC SPOPL SPPL3 SRCAP SREBF2 SRF SRGAP2 SRGAP2C SRM SRRD SRRM2 SRSF2 SRSF9 SSBP3 SSH2 SSPN ST6GAL1 ST6GALNAC3 ST6GALNAC6 STAG1 STAT4 STAT5B STAU2 STEAP1B STIM2 STIMATE STK11 STK24 STK39 STRBP STRN STRN3 STRN4 STS STT3B STUB1 STX2 STX6 STXBP5 SUMF1 SUPT3H SUSD1 SV2C SYCP3 SYNC SYT1 SYTL3 TAB2 TADA2B TAF10 TAF5L TANC2 TAP2 TAPT1 TATDN2 TBC1D10B TBC1D19 TBC1D22A TBC1D32 TBC1D5 TBCEL TBCK TBL1X TBL1XR1 TBX21 TBXAS1 TC2N TCEA2 TCF12 TCF20 TDRD7 TENT4A TERF2 TESK1 TET3 TEX14 TEX261 TFCP2 TFDP1 TFEC TGFB1 TGFBR1 TGFBR2 THADA THAP11 THAP12 THEMIS2 THRB TIAM2 TIGD5 TIMM10B TLE1 TLE4 TLK2 TLN1 TLNRD1 TM9SF3 TMCC1 TMED7 TMEM117 TMEM120B TMEM127 TMEM131 TMEM135 TMEM161B TMEM163 TMEM164 TMEM181 TMEM203 TMEM238 TMEM250 TMEM259 TMEM268 TMEM64 TMEM65 TMOD1 TMSB4X TMTC2 TNFSF12 TNFSF8 TNIK TNKS TNKS2 TNRC6A TOP2B TOX TOX2 TP53INP1 TPGS1 TPK1 TPRG1L TPRN TRAF3 TRAK1 TRAPPC10 TRAPPC5 TRAPPC9 TRERF1 TRIM24 TRIM28 TRIM34 TRIM44 TRIM5 TRIM59 TRIO TRIP12 TRMT11 TRPC1 TRPS1 TSC22D1 TSNAX TSPAN33 TSPAN5 TSR3 TTC19 TTC28 TTC7A TTC9 TTYH3 TUBB6 TUT1 TVP23C TXK TXNDC5 TXNIP TXNL4A U2AF1 UACA UAP1L1 UBALD2 UBASH3B UBE2E2 UBE2H UBE2M UBE2O UBE2Q1 UBE2R2 UBE2S UBE2V1 UBE2W UBE2Z UBE3C UBFD1 UBL3 UBR3 UBR5 UGGT2 ULK1 ULK4 UMAD1 UNC93B1 UPF1 URI1 USP12 USP24 USP25 USP32 USP9Y UST UTRN UVRAG VAV3 VEGFB VIM VKORC1 VKORC1L1 VOPP1 VPS13B VPS50 VPS54 VTI1A VWA8 WARS2 WDPCP WDR7 WDR81 WEE1 WIZ WRN WRNIP1 WSB2 WWOX WWP1 XKR6 XPO6 XPO7 XPR1 XRCC4 XRN1 XRRA1 XYLT1 YBX3 YPEL1 YPEL3 YRDC YTHDF1 YWHAH ZBED4 ZBTB11 ZBTB16 ZBTB22 ZBTB4 ZBTB6 ZBTB7A ZC3H12B ZC4H2 ZCCHC2 ZCCHC7 ZCWPW2 ZDHHC13 ZDHHC14 ZDHHC18 ZDHHC2 ZDHHC20 ZDHHC21 ZDHHC8 ZEB1 ZEB2 ZFAND3 ZFAT ZFC3H1 ZFP36L2 ZFP91 ZFPM1 ZHX3 ZMYM4 ZMYND11 ZMYND19 ZNF12 ZNF235 ZNF251 ZNF316 ZNF318 ZNF337 ZNF358 ZNF407 ZNF438 ZNF48 ZNF512B ZNF516 ZNF544 ZNF565 ZNF579 ZNF587B ZNF598 ZNF609 ZNF626 ZNF628 ZNF639 ZNF652 ZNF670 ZNF700 ZNF709 ZNF710 ZNF75D ZNF775 ZNF777 ZNF780B ZNF782 ZNF787 ZNF81 ZNF831 ZNF852 ZNF865 ZNRF2 ZRANB3 ZSCAN32 ZSWIM6 ZSWIM9 ZXDA ZXDC

Column: rccm.202501-0217OCS2.xlsx-Table_S8_Sheet_2-names
Genes (1862): AAGAB ABCB10 ABCC1 ABCF2 ABHD17A ABHD3 ABHD6 ABL1 ABR ABTB3 ACACA ACAD11 ACAP2 ACBD3 ACER3 ACSL1 ACSL3 ACSL4 ACTR2 ACTR3 ACVR1 ACVR1B ACVR2A ADAM10 ADAM17 ADAM19 ADAMTS2 ADAP1 ADARB1 ADCY3 ADCY7 ADCY9 ADD1 ADGRB3 ADK ADORA2A AEBP2 AFF1 AGBL5 AGFG1 AGO2 AGO4 AGPAT3 AGTPBP1 AHCYL2 AHNAK AHR AIM2 AKAP10 AKAP13 AKAP8L AKNAD1 AKT1 AKT3 ALCAM ALDH1A2 ALDH4A1 ALDOA ALPK1 ALYREF AMBRA1 AMMECR1 AMPD3 AMPH ANK2 ANKDD1A ANKFY1 ANKHD1 ANKIB1 ANKMY1 ANKRD11 ANKRD13A ANKRD13C ANKRD17 ANKRD22 ANKRD34B ANKRD40 ANKRD44 ANKRD6 ANKS1A ANKUB1 ANO10 ANO5 ANO8 ANPEP ANTXR2 AOAH AP2A2 AP3B1 AP3S2 AP4E1 AP5B1 APAF1 APBB1IP APC APOBR APOO APPL2 AQP9 ARAP1 ARAP2 ARB2A AREL1 ARFGEF1 ARFGEF2 ARHGAP12 ARHGAP15 ARHGAP18 ARHGAP19 ARHGAP24 ARHGAP25 ARHGAP26 ARHGAP32 ARHGAP35 ARHGEF11 ARHGEF18 ARHGEF3 ARID1B ARID2 ARID4B ARIH1 ARL15 ARL8A ARMC9 ARMH3 ARMH4 ARPC1A ARPC1B ARPC4 ARRB1 ARSB ASAP1 ASAP2 ASB1 ASB7 ASCC3 ASH1L ASPH ASPHD2 ASXL1 ATAD2B ATE1 ATF6 ATF7 ATG16L1 ATG7 ATG9A ATL2 ATOSA ATP10A ATP11A ATP11B ATP11C ATP13A3 ATP2C1 ATP5PO ATP8A1 ATP8B4 ATP9B ATRN ATXN1 ATXN2 ATXN7 ATXN7L1 AUH AVEN AXIN1 B3GALT6 B4GALT5 BABAM2 BACC1 BACH1 BAHD1 BAIAP2L1 BASP1 BAZ1A BAZ2B BBS9 BCAS3 BCL2 BCL2L1 BCL3 BCL6 BCL7C BCR BEST1 BHLHE40 BICD1 BICRAL BIN3 BIRC6 BLOC1S1 BLOC1S5 BMAL1 BMP2K BMPR2 BOLA1 BOLA2 BORCS8 BRAF BRD10 BRD7 BRI3 BTBD6 BTBD7 BTRC C11orf68 C11orf71 C11orf98 C17orf67 C1RL C1orf122 C3AR1 C7orf25 C8orf82 C9orf72 CAB39 CAB39L CACNA1D CALML4 CAMK1D CAMK2D CAMKMT CAMSAP1 CAP1 CAPN3 CAPNS1 CARM1 CASD1 CASK CASTOR2 CBFA2T2 CBFB CBL CBX4 CC2D2B CCDC134 CCDC142 CCDC146 CCDC149 CCDC61 CCDC71L CCDC85C CCDC88C CCDC9 CCDC91 CCDC92 CCM2 CCNQ CCNY CCNYL1 CD302 CD36 CD55 CD81 CDC14A CDC27 CDC34 CDC42BPA CDC42BPB CDC42SE2 CDHR2 CDK14 CDK17 CDK19 CDK2AP1 CDK6 CDK8 CDKAL1 CDR2 CDV3 CDYL CDYL2 CEBPA CEBPB CEBPD CELF2 CEMIP2 CENPA CEP128 CEP192 CEP85L CEPT1 CERS6 CFL1 CHKB CHMP4A CHPT1 CHST11 CHSY1 CHUK CIDEB CITED4 CLASP1 CLASP2 CLEC16A CLIC4 CLIP1 CLIP2 CLIP4 CLN3 CLTC CLTCL1 CLU CMC1 CMIP CMTM1 CMTM4 CMTM8 CNBD2 CNNM2 CNNM3 CNOT4 CNPY2 COG5 COG7 COG8 COMMD10 COMMD3 COMMD7 COP1 COPRS CORO2A CORO7 COTL1 CPEB3 CPEB4 CPNE2 CPNE8 CPOX CPQ CPT1A CPT1B CR1 CRADD CRAMP1 CREB1 CREB5 CREBBP CRIP1 CRK CRLS1 CROCC CRTC1 CRYBG1 CSAD CSGALNACT1 CSGALNACT2 CSNK1G1 CSNK2A2 CSNK2B CST7 CTBP1 CTBP2 CTCF CTDNEP1 CTDP1 CTIF CTSD CTSZ CTU1 CUBN CUEDC1 CUL1 CUL3 CUX1 CYBA CYFIP1 CYP1B1 CYP51A1 CYRIA CYRIB CYTH1 DACH1 DAPK1 DCAF1 DCAF5 DCUN1D2 DDX39B DDX60L DEAF1 DENND1A DENND1B DENND4A DENND4C DENND5A DEXI DGCR2 DGKD DGKG DGKH DHFR DHRSX DHX32 DHX34 DIABLO DIAPH1 DIAPH2 DICER1 DIP2B DIS3L2 DISC1 DLEC1 DLG1 DMXL2 DNAAF5 DNAAF9 DNAJC11 DNAJC13 DNAJC25 DNAJC5 DNLZ DNM2 DOCK1 DOCK10 DOCK11 DOCK2 DOCK4 DOCK5 DOCK8 DOT1L DPH1 DPYD DRC8 DSC2 DTNB DTNBP1 DUS1L DUSP6 DYM DYNLT2B DYRK1A DYSF E2F2 E2F3 ECHDC3 ECI1 ECPAS EEF1G EEFSEC EEIG2 EEPD1 EFCAB13 EFHD2 EFR3A EGLN1 EGLN2 EGR1 EGR2 EGR3 EHBP1 EHBP1L1 EHMT1 EID2 EIF3B EIF3CL EIF4A1 EIF4E3 EIF4G3 ELF1 ELF2 ELMO1 ELMO2 ELP4 EMG1 EMILIN2 ENDOG ENO4 ENOX2 ENTPD1 ENTPD7 ENTR1 EPB41 EPB41L3 EPC2 EPDR1 EPG5 EPS15 ERBIN ERC1 ERCC5 ERCC6L2 ERMP1 ERO1A ERVK3-1 ESRRA ESYT2 ETV6 EVA1B EVI5 EVI5L EXOC2 EXOC4 EXOC6 EXOC6B EXOC8 EXT1 EYA3 EZH2 F13A1 FAF1 FAM107B FAM117B FAM120B FAM13A FAM151B FAM168A FAM168B FAM193A FAM20A FAM20B FAM20C FAM219A FAM222B FAM234B FAM241A FAM53B FAM89A FAM89B FAR1 FAR2 FARS2 FBH1 FBN2 FBRSL1 FBXL14 FBXL15 FBXL17 FBXL18 FBXL19 FBXL20 FBXL4 FBXL5 FBXL6 FBXO11 FBXO34 FBXO38 FBXO42 FBXO45 FBXO46 FBXW11 FBXW4 FBXW7 FBXW8 FCAR FCGR1A FCGR3A FCHO2 FCHSD2 FDX2 FER FGD4 FHIT FIRRM FKBP15 FKBP1B FKBP5 FLI1 FLT3 FLVCR2 FMN1 FMNL2 FNBP1 FNDC3A FNDC3B FNTB FOCAD FOXK1 FOXK2 FOXN2 FOXN3 FOXO1 FOXO3 FOXP1 FPGT FPR1 FPR2 FRAT1 FRAT2 FRMD3 FRMD4B FRS2 FRY FRYL FSIP1 FSTL3 FUT7 FUT8 FYB1 FYCO1 FYN GAB1 GAB2 GABPB1 GALK2 GALNT10 GALNT2 GALNT4 GALNT7 GAREM1 GAS6 GAS7 GATAD2A GATAD2B GBE1 GBF1 GBGT1 GBP1 GBP2 GBP5 GCA GCH1 GCNT1 GCNT2 GIGYF2 GIMAP1 GIMAP5 GIMAP8 GIT2 GLCCI1 GLRX5 GLS GLT1D1 GLT8D2 GMDS GMEB2 GNA12 GNA13 GNAI2 GNAQ GNAS GNB1 GNG10 GNL3L GOLPH3L GPATCH8 GPCPD1 GPD2 GPER1 GPHN GPHRB GPR137B GPR160 GPR27 GPRIN3 GPS2 GRAMD4 GRB10 GRB2 GRK3 GRK5 GRK6 GSG1 GSK3A GSK3B GSR GTF2H4 GTPBP6 H1-10 H1-2 H1-3 H1-4 H1-5 H2AC13 H2AC17 H2AC20 HCK HDAC4 HDAC8 HDAC9 HDGF HDGFL2 HEATR5A HEATR5B HEBP2 HECA HECTD4 HECW2 HEG1 HELZ HERC1 HERC3 HERC4 HFM1 HIC2 HIP1 HIPK2 HIPK3 HIVEP1 HIVEP2 HIVEP3 HK1 HK3 HLCS HLX HMGXB3 HNRNPA2B1 HNRNPAB HNRNPD HNRNPUL2 HOMER3 HOOK2 HORMAD1 HP HPGD HRAS HS2ST1 HS6ST1 HSD17B1 HTRA1 HTT ICAM4 ICE1 IER5L IFFO2 IFI30 IFITM10 IFITM2 IFNAR2 IFNGR2 IFT54 IGF1R IGF2R IGFBP2 IGFLR1 IL10RB IL15 IL17RA IL1R2 IL1RAP IMMP2L IMP3 IMPA2 INKA2 INO80 INO80B INPP4A INPP5A INPP5D INSL6 INTS9 INVS IP6K1 IPCEF1 IPMK IPPK IQGAP1 IQGAP2 IQSEC1 IRAK3 IRF9 ISY1 ITCH ITFG1 ITGB2 ITIH4 ITPK1 ITPKC ITPR2 ITSN1 JAK1 JAK2 JAK3 JARID2 JAZF1 JDP2 JMJD1C JMJD7 JRKL JUND KANSL1 KANSL1L KAT2B KATNIP KBTBD4 KCMF1 KCNE1 KCNG2 KCNJ15 KCNK13 KCNMB4 KCNQ1 KCTD2 KCTD7 KDM1A KDM2A KDM3B KDM4A KDM4B KDM4C KDM6A KDM7A KHDRBS1 KHDRBS2 KHNYN KIAA0232 KIAA0825 KIAA1958 KIAA2013 KIF13A KIF13B KIFC2 KLC1 KLF13 KLF2 KLF7 KLHDC10 KLHL2 KLHL5 KLHL8 KMT2B KMT2C KMT5B KPNA1 KREMEN1 KSR1 KYNU L3MBTL4 LACTB LANCL2 LARP4B LARS2 LCORL LCP1 LDAH LDB1 LDLRAD3 LDLRAD4 LFNG LGALS1 LHFPL2 LIMK2 LIN52 LIN7A LMBR1 LMNB1 LMNB2 LMO2 LMTK1 LMTK2 LOC102724594 LOXHD1 LPAR1 LPCAT3 LPGAT1 LPP LRBA LRCH1 LRMDA LRP1 LRP8 LRRC37A3 LRRC8C LRRC8D LRRK2 LRTOMT LSAMP LSM14B LTA4H LTB4R2 LUC7L2 LY75 LYL1 LYN LYST MACROH2A1 MAFK MAK MAML1 MAML2 MAML3 MAN1A1 MAN2A1 MAP2K1 MAP2K2 MAP2K4 MAP2K5 MAP3K1 MAP3K10 MAP3K2 MAP3K3 MAP3K4 MAP3K5 MAP3K6 MAP4K3 MAP4K4 MAPK1 MAPK14 MAPK3 MAPK8 MAPK9 MAPKAP1 MAPKAPK2 MARCHF1 MARCHF2 MARCHF7 MARCO MARK2 MARK3 MARK4 MAST2 MAZ MBD2 MBD5 MBNL1 MBOAT1 MBP MBTD1 MCM9 MCMBP MCTP1 MCTP2 MCU MDFIC ME1 MED13 MED13L MED26 MED27 MEF2A MEF2B MEFV MEGF9 MERTK METRN METRNL METTL15 METTL6 MFAP3 MFSD11 MGAM MGAT4B MGAT5 MIB1 MICAL2 MICALL1 MICU1 MICU2 MINDY3 MITF MKLN1 MLLT1 MMP24 MMP24OS MMP25 MNAT1 MNDA MOB3B MON2 MORC2 MOSMO MPND MPP7 MRGBP MS4A4A MS4A4E MS4A6E MSANTD2 MSH3 MSI2 MSN MSRB2 MTAP MTCP1 MTFR1 MTM1 MTMR1 MTMR3 MTURN MVB12B MXD4 MXI1 MXRA7 MYCBP2 MYH9 MYL6 MYO1E MYO1F MYO5A MYO9B MYOF MZT2A MZT2B N4BP1 NACC2 NAGLU NAIP NAMPT NBAS NBEAL1 NBEAL2 NBPF26 NCF1 NCK2 NCOA1 NCOA2 NCOA3 NCOA6 NCOR2 NDST2 NDUFA11 NDUFA13 NDUFA7 NDUFB8 NDUFC2 NECTIN2 NEK4 NEK7 NELFB NENF NETO2 NFAT5 NFATC3 NFE2 NFIA NFIL3 NFKB1 NFXL1 NHSL1 NHSL3 NICN1 NIN NLK NLRC4 NLRP12 NME1 NOL10 NOL12 NOMO2 NPEPL1 NPHP3 NPIPB13 NPIPB3 NPIPB4 NPTN NR2C2 NR6A1 NRDC NRF1 NRG1 NRGN NRIP1 NSF NSMCE2 NSMCE3 NSUN3 NT5C2 NT5DC2 NTNG2 NTSR1 NUDT3 NUMB NUP153 NUP98 OGDH OOEP OPN3 OPRM1 OSBP OSBPL11 OSBPL5 OSBPL8 OSBPL9 OSGIN2 OTULIN OXSR1 P4HA2 PABPN1 PACS1 PACSIN2 PAFAH1B1 PAG1 PAGR1 PAM PAM16 PAN3 PANK2 PAQR3 PARL PARN PARP4 PAXBP1 PBRM1 PBX3 PCBD2 PCCA PCNX1 PCSK5 PDCD7 PDE2A PDE3A PDE3B PDE4D PDE7A PDE8A PDGFC PDK3 PDS5A PDS5B PDSS2 PDXK PDXP PDZD8 PELI2 PELI3 PEX14 PEX6 PFKFB3 PFN1 PGAP6 PGP PGS1 PHACTR2 PHC2 PHF2 PHF21A PHF23 PHKB PHLPP1 PI4K2A PI4K2B PI4KA PIAS1 PIBF1 PICALM PIGK PIGX PIK3AP1 PIK3C2A PIK3CA PIK3CB PIK3CD PIK3R2 PIK3R5 PINK1 PINX1 PIP4K2A PIP5K1B PITPNA PITPNC1 PIWIL4 PKD2 PKN2 PKP4 PLA2G4A PLA2G4B PLAC8 PLBD1 PLCB1 PLCL1 PLCL2 PLD1 PLEKHA7 PLEKHA8 PLEKHM2 PLEKHM3 PLEKHO1 PLEKHO2 PLSCR3 PLXDC2 PLXNA2 PLXNC1 PMF1 PNRC1 POU2F1 PPAN PPARD PPARG PPFIA1 PPM1B PPM1H PPM1L PPP1R12A PPP1R12B PPP1R14B PPP1R16B PPP1R35 PPP2R2A PPP2R2D PPP2R5A PPP3CA PPP3CB PPP3R1 PPP4R1 PPP6R3 PRDM10 PRDM2 PREX1 PRH1 PRICKLE1 PRICKLE4 PRIM2 PRKACA PRKAG2 PRKAR2B PRKCA PRKCB PRKCE PROK2 PROSER2 PRR12 PRR14L PRR16 PRR5L PRRC2B PSEN1 PSMA2 PSTPIP2 PTBP2 PTDSS2 PTEN PTK2B PTP4A2 PTPN12 PTPN9 PTPRA PTPRC PTPRJ PTPRO PUDP PUM1 PUM2 PWWP2B PXMP2 PYCARD QKI QTMAN R3HCC1L R3HDM2 RAB10 RAB11FIP1 RAB11FIP2 RAB11FIP3 RAB12 RAB1A RAB21 RAB22A RAB27A RAB31 RAB32 RAB39A RAB3GAP2 RAB40C RAB43 RAB4B RAB8B RABEP1 RABGAP1 RABGAP1L RABGEF1 RABL6 RAC1 RAD23B RAD50 RAD51B RAI1 RALBP1 RALGAPA2 RALGPS2 RANBP10 RANBP9 RAP1B RAP1GAP2 RAPGEF1 RAPGEF2 RAPGEF6 RASA1 RASA2 RASA3 RASSF3 RAVER1 RB1 RBFOX2 RBL1 RBM15B RBM27 RBM38 RBM4 RBM47 RBMS1 RCAN1 RCC1L RCOR1 RCSD1 RECQL REEP3 RELL1 REPS1 REPS2 RERE RFFL RFNG RFX2 RFX3 RFX7 RGL1 RGPD8 RHBDD1 RHOBTB3 RHOQ RHOU RIC1 RIN3 RIPK1 RIPOR2 RLF RMND5A RNASEK RNF111 RNF144B RNF149 RNF169 RNF185 RNF187 RNF213 RNF217 RNF24 RNF31 RNF38 RNGTT ROCK1 ROCK2 RPTOR RRAGD RRAS RREB1 RRP36 RSRC1 RTEL1 RTN1 RUFY1 RUFY3 RUFY4 RUNX1 RUNX2 RUSC2 RYK S100A11 S100A12 S100A8 S100A9 S100P S100Z SAMD4B SAMD8 SAMHD1 SAMSN1 SAP130 SAP30 SAP30L SARNP SASH1 SBF2 SBNO2 SCAF8 SCAPER SCFD1 SCFD2 SCLT1 SCMH1 SCO2 SDC2 SDHAF2 SEC22A SEC24A SEC24B SECTM1 SEL1L3 SELENOO SEMA3C SEMA4D SENP3 SESN1 SESTD1 SFMBT2 SGK3 SGMS1 SGMS2 SGPP1 SGSM3 SH2B2 SH3GL1 SH3GLB2 SH3KBP1 SH3PXD2B SH3RF1 SH3RF3 SHLD2 SHOC2 SHPK SIAH2 SIGLEC5 SIGLEC9 SIK2 SIK3 SIMC1 SIPA1L1 SIPA1L2 SIPA1L3 SIRPA SIRPD SIRT1 SKAP2 SLA SLAIN2 SLAMF7 SLC10A7 SLC12A6 SLC15A4 SLC16A6 SLC1A3 SLC20A2 SLC22A15 SLC23A2 SLC25A12 SLC25A24 SLC25A29 SLC2A13 SLC2A4RG SLC35A1 SLC35D1 SLC35D2 SLC35F1 SLC35F5 SLC39A11 SLC39A3 SLC39A8 SLC45A4 SLC60A2 SLC71A1 SLC71A2 SLC7A1 SLC8A1 SLC9A1 SLC9A9 SLCO3A1 SLCO5A1 SLK SLMAP SLX4IP SMAD1 SMAD3 SMAD4 SMAP2 SMARCA2 SMARCC1 SMARCD2 SMARCD3 SMCHD1 SMG6 SMG7 SMIM13 SMPD2 SMURF1 SMYD3 SNF8 SNTB1 SNTB2 SNX13 SNX15 SNX24 SNX29 SNX30 SNX9 SOCS3 SORCS2 SORT1 SOS1 SOS2 SP100 SP3 SPATA1 SPECC1L SPI1 SPIDR SPIRE1 SPOCK1 SPOPL SPPL3 SPRED2 SPSB1 SPTLC2 SQOR SRBD1 SRCAP SREBF2 SRF SRGAP2 SRGAP2B SRGAP2C SRM SRPK2 SRRM2 SRSF9 SRXN1 SSBP2 SSBP4 SSH2 ST14 ST6GAL1 ST6GALNAC2 ST6GALNAC3 ST6GALNAC6 ST7 ST8SIA4 STAG1 STAM2 STAT1 STAT3 STAT5B STAU2 STEAP1B STEAP4 STIM1 STIMATE STK10 STK17B STK24 STK3 STK32B STK39 STK40 STPG4 STRN STRN3 STS STUB1 STX2 STX8 STXBP5 SUFU SULT1B1 SUMF1 SUPT3H SUSD1 SUSD6 SV2C SVIL SWAP70 SWT1 SYNC SYNE1 SYNJ1 TAB2 TADA2B TAF10 TAF2 TANC2 TANGO6 TANK TAOK3 TAP2 TAPT1 TASP1 TATDN2 TBC1D1 TBC1D14 TBC1D15 TBC1D16 TBC1D2 TBC1D22A TBC1D22B TBC1D2B TBC1D5 TBC1D8 TBCEL TBCK TBL1X TBL1XR1 TBXAS1 TCEA2 TCF12 TCF20 TCF7L2 TCFL5 TCHP TDRD3 TDRD7 TDRD9 TEC TECPR2 TENT2 TENT4A TERF2 TESK2 TET2 TET3 TEX14 TEX2 TFCP2 TFDP1 TG TGFB1 TGFBR2 THADA THAP11 THAP12 TIAM2 TICAM2 TIFA TIMP2 TIRAP TJP2 TLE4 TLK1 TLK2 TLN1 TLR1 TLR2 TLR8 TM9SF3 TMBIM4 TMCC1 TMED7 TMEM127 TMEM131 TMEM131L TMEM135 TMEM144 TMEM161B TMEM164 TMEM170B TMEM181 TMEM203 TMEM238 TMEM38A TMEM65 TMIGD3 TMOD3 TMPO TMT1B TMTC1 TMTC2 TNFAIP2 TNFRSF10C TNFSF12 TNIK TNKS TNNT1 TNRC18 TNRC6A TNS3 TOP2B TOP3A TOP3B TP53BP2 TPGS1 TPK1 TPM3 TPM4 TPRG1 TPRG1L TPST1 TRAF3 TRAK1 TRAPPC10 TRAPPC12 TRAPPC5 TRAPPC8 TRAPPC9 TRERF1 TRIM24 TRIM25 TRIM34 TRIM44 TRIM62 TRIO TRIP12 TRPM2 TRPS1 TSHZ3 TSNARE1 TSR3 TTC21B TTC27 TTC33 TTC4 TTC7A TTLL11 TTLL5 TUBGCP3 TULP2 TUT7 TVP23C TXNDC16 TXNDC5 TXNL4A TXNRD1 TYW1 TYW1B UBA6 UBAC2 UBALD2 UBAP1 UBASH3B UBE2E2 UBE2F UBE2G1 UBE2H UBE2K UBE2M UBE2O UBE2R2 UBE2S UBE2V1 UBE2W UBE2Z UBE3C UBE4B UBR1 UBR2 UBR3 UBR5 UBTD2 ULK4 UMAD1 UNC5A UNC5D UPF1 UPK3BL1 UQCC1 URI1 USP12 USP15 USP24 USP25 USP3 USP31 USP32 USP34 USP47 USP9Y UST UTF1 UTRN UTY UVRAG VAMP5 VAV2 VAV3 VCAN VEGFB VGLL4 VIM VKORC1 VKORC1L1 VMP1 VOPP1 VPS13B VPS13D VPS33B VPS41 VPS50 VPS54 VPS8 VRK2 VTI1A VWA8 WASF1 WDFY2 WDFY3 WDFY4 WDPCP WDR20 WDR37 WDR44 WDR49 WDR7 WDR70 WNK1 WRNIP1 WSB2 WTAP WWC2 WWOX WWP1 WWP2 XKR6 XPO6 XPO7 XPR1 XRCC4 XRN1 XRRA1 XYLT1 YBX3 YPEL3 YRDC YWHAG YWHAH ZBTB11 ZBTB16 ZBTB47 ZBTB7A ZC3H12C ZC3H3 ZCCHC14 ZCCHC2 ZCCHC7 ZCWPW2 ZDHHC14 ZDHHC2 ZDHHC20 ZEB2 ZER1 ZFAND3 ZFAND6 ZFAT ZFC3H1 ZFHX3 ZFP91 ZFPM1 ZFX ZFYVE1 ZFYVE28 ZGPAT ZHX2 ZHX3 ZMYM2 ZMYM4 ZMYND19 ZNF148 ZNF236 ZNF251 ZNF282 ZNF316 ZNF337 ZNF346 ZNF358 ZNF407 ZNF410 ZNF417 ZNF438 ZNF516 ZNF564 ZNF565 ZNF609 ZNF644 ZNF652 ZNF654 ZNF700 ZNF708 ZNF710 ZNF718 ZNF746 ZNF777 ZNF782 ZNF787 ZNF804A ZNF805 ZNF81 ZNF852 ZNF862 ZNG1F ZNRF1 ZNRF2 ZRANB1 ZRANB3 ZSCAN32 ZSWIM6 ZXDC ZYX
